Paper: PMC11341184
Source: Rummagene, which extracts columns of genes from supplementary tables. Genes are given as human symbols even where the study used another organism, and not in the table's order.

Column: 1806-9339-rbgo-46-e-rbgo58.nxml-Chart_2-Unnamed_0
Genes (13): CXCL8 IL2 CCL3 CCL5 EGF IL5 CCL4 IL10 IL6 IL1B IL13 VEGFA CCL2

Column: 1806-9339-rbgo-46-e-rbgo58.nxml-Chart_3-Th1_pro-inflammatory
Genes (14): IL2 IL4 IL5 CCL4 IL17A CSF3 CCL2 CCL5 CCL3 IL10 VEGFA IL13 EGF IL6

Column: 1806-9339-rbgo-46-e-rbgo58.nxml-Chart_4-Biomarker
Genes (18): CCL4 FGF2 IL13 IL17A IL2 CSF2 CSF3 CCL3 CCL2 CCL5 IL10 VEGFA IL6 EGF IL4 IL1B IL5 CXCL8
